Paper: PMC5141443 (part 2 of 2)
Gene lists read by software from the paper's tables and supplementary files (Rummagene). Names were converted to human gene symbols, whatever the organism studied; row order is not kept.

Column: srep38133-s2.xlsx-G-_A-Gene_Symbol
Caption: Supplementary Dataset 1
Genes (948): A2ML1 AADACL4 ABCA1 ABCA4 ABCB11 ABCB9 ABCC10 ABCF2 ABLIM2 ABRA ACAA1 ACAN ACP1 ACSM1 ACSS3 ACVRL1 ADAM10 ADAM2 ADAMTS7 ADARB2 ADCY1 ADCY8 ADGRA2 ADGRA3 ADH7 AFG2B AGAP1 AGAP4 AGAP9 AGFG1 AHNAK AK9 AKIRIN2 ALDH1A3 ALOX12B ALX4 AMPH ANKRD30A ANKRD30B ANKRD36B ANKRD36C ANKRD7 ANO10 ANTXR1 APC APOB APOBEC3F AQP7 ARHGAP10 ARHGAP27 ARHGAP31 ARHGEF1 ARHGEF17 ARHGEF2 ARHGEF28 ARID1A ARID4B ARL13B ARL15 ARMC6 ARPP21 ARR3 ASB11 ASIC1 ASPSCR1 ASTN2 ATAD3C ATG13 ATOH8 ATP10A ATP13A5 ATP5PF ATP6AP1 ATP6V1B2 ATP7A ATP8B3 ATXN2 AURKB AURKC AUTS2 B3GALT5 B3GNT7 BAHCC1 BAIAP2L1 BAIAP3 BCAN BCAR1 BCL2 BCL6B BCLAF1 BCOR BCR BLMH BLTP3A BMP7 BNC1 BPIFA1 BRAT1 BRD4 BRPF3 BRSK1 BTBD17 BTG1 BTNL8 C12orf42 C1GALT1 C1orf105 C20orf96 C2CD2L CACNA1B CACNA1G CACNA2D1 CACNA2D3 CACNG7 CACTIN CAMK2G CAMSAP2 CAMTA1 CAPN1 CAPN13 CAPN5 CASP2 CASZ1 CBR1 CCDC141 CCDC148 CCDC22 CCDC34 CCDC57 CCDC59 CCDC66 CCDC7 CCNA1 CCT5 CCT7 CCZ1 CD160 CD68 CD74 CD79B CD82 CD83 CDADC1 CDC27 CDH11 CDH18 CDH23 CDK11B CDY1B CEACAM19 CEACAM4 CECR2 CELA3B CELSR1 CELSR3 CEP350 CEP72 CEP85L CEP95 CFTR CGN CHD3 CHD6 CHRNA9 CHURC1-FNTB CKAP4 CLCNKB CLDN16 CLEC14A CLEC18B CLEC18C CLPTM1 CLTCL1 CLVS2 CNOT3 CNTN4 CNTN5 CNTNAP1 COA1 COL14A1 COL21A1 COL4A1 COL4A2 COL5A3 COX7A1 CP CPNE7 CR2 CRACR2A CRAT CREB3L4 CREBBP CRISP3 CRTAC1 CRYAB CSF2RA CSMD1 CSMD3 CST9 CTCF CTNND2 CTR9 CTRB1 CUL3 CUL9 CXXC1 CYP11B1 CYP1A2 CYP2C8 CYP8B1 CYYR1 DAGLA DAGLB DARS2 DAW1 DAZAP1 DCAF11 DCAF6 DCC DCLK2 DCSTAMP DEFA5 DEFA6 DENND2B DENND2D DGAT1 DGKI DHFR2 DHH DIO2 DIPK1A DIS3 DISC1 DISP3 DKK2 DLC1 DLX3 DLX6 DNAAF3 DNAH11 DNAH14 DNAH17 DNAH8 DNAJC5 DOCK1 DOCK6 DPYSL2 DPYSL3 DPYSL5 DRC1 DSCAML1 DSG1 DST DTHD1 DTX1 DUS1L DVL3 DYNC1I1 DYSF E2F4 EDNRA EEIG1 EFCAB8 EFNB2 EGR1 ELAC2 ELMO2 EMP2 ENTREP1 EP300 EPB42 EPG5 EPHA10 EPHA4 EPHA6 EPHB4 EPN2 EPPK1 ERG ESRRB ETFA ETV1 EVA1C EVPL EYS F8 FADD FAM120A FAM153A FAM168B FAM184B FAM20C FAM222A FAM227A FAM24B FAM47B FAM47C FAM86B1 FAM86B2 FAP FAT1 FBLN7 FBRSL1 FBXL19 FBXO25 FBXO41 FBXW10 FCGR2B FCHSD2 FEZF2 FGA FGF14 FIBCD1 FMN1 FMNL1 FMO3 FN1 FNBP1L FOXO3 FRAS1 FREM3 FRG2 FRYL FSIP2 FUBP3 FUT8 FZD1 GABRD GABRG2 GAD1 GADD45B GAGE12D GAGE13 GAGE2D GAL3ST1 GALE GALNT1 GAS6 GATA1 GCN1 GDA GDF11 GHR GHRHR GJA3 GJC3 GLB1 GLB1L2 GLRB GNG5 GOLGA3 GOLGA6A GOLGA6L4 GOLGA8A GPC3 GPR108 GPR132 GPR32 GPRC5C GPSM1 GRB10 GRID1 GRIP2 GRK3 GRM2 GRM6 GTF3C1 H1-4 H2AC7 H2BC12 H2BC17 H3-4 H4C11 H4C8 HAP1 HARS2 HCRTR2 HDAC1 HDAC4 HDC HEG1 HEPH HERC2 HEY2 HIKESHI HMCN2 HMGB1 HMGN5 HMMR HNRNPR HSD17B3 HSPG2 HTR2C HTRA3 HTT HUNK HYDIN IARS1 IFT81 IGFN1 IGLL5 IGSF1 IL27RA IL31 IL5RA INO80E INPP5D INPP5E INPPL1 INTS4 INTU IPO7 IPPK IRAG2 ISL2 ITGA7 ITGAV ITPR3 JAK3 JAKMIP1 JAKMIP3 KALRN KATNB1 KCND2 KCNH4 KCNJ12 KCNK1 KCNS1 KCTD11 KHNYN KIAA1549 KIDINS220 KIF14 KIF21A KIF23 KIF25 KIF2B KIRREL1 KLF2 KLHL33 KLHL4 KLK13 KMT2C KNDC1 KNL1 KPNA7 KRT79 KRTAP4-1 KRTAP4-4 KRTAP4-8 L1CAM LAMA2 LAMA3 LAMA5 LANCL2 LCN6 LCN8 LEP LGALS9B LHFPL3 LHFPL5 LILRA1 LILRA6 LILRB3 LIMD2 LIN28B LMNTD2 LNPEP LPA LPO LRCOL1 LRFN5 LRP1B LRP2 LRP5 LRRC30 LRRC56 LRRC59 LRRFIP1 LRRFIP2 LRRIQ1 LRRIQ4 LRRK2 LSMEM2 LVRN LYPD2 MAEA MAGED1 MAGED4B MAN2A1 MAP2K1 MAP3K1 MAP3K13 MAP3K6 MAP6 MARF1 MBD5 MBTPS1 MCF2L MCTP1 MED24 MEGF11 MEGF8 MEST MFN2 MICAL3 MICALL2 MIEF1 MIGA2 MINDY1 MMP16 MMP27 MMP9 MOCS1 MON1B MPO MRNIP MROH8 MRPL24 MST1 MT1A MYD88 MYH10 MYH4 MYH7 MYO7A MYOC NAGA NAGLU NAGS NAPSA NASP NBPF1 NBPF10 NBPF11 NBPF12 NBPF14 NBPF15 NBPF3 NCOR1 NCSTN NDNF NDUFA7 NDUFS7 NDUFV2 NECTIN3 NEK6 NEK8 NETO1 NEUROD1 NFE2L3 NFIA NFIB NFYA NHS NIPAL3 NISCH NKD2 NKX6-2 NOL4 NOL8 NOMO1 NOS1 NOS1AP NPEPPS NR1D1 NR1H4 NR5A2 NRK NRP1 NRSN1 NRXN3 NSD1 NUP210L NUP42 NUTM2D OBP2A OBSCN OPA1 OPRL1 OR1J4 OR4C11 OR52B4 OR5T3 OR8I2 OR9Q2 OSBPL5 OTOF OTUD6B OXR1 P2RX1 P4HA3 PAK1 PAM PAPSS2 PARD6A PAX5 PBX1 PC PCDH11Y PCDHB14 PCDHB2 PCLO PCSK6 PCSK9 PDE4A PDE4B PDHA2 PDPR PDXDC1 PDZD7 PGGT1B PGLS PGM1 PHC2 PHRF1 PIK3C2G PIK3C3 PIMREG PIP4K2B PIP5K1C PITPNC1 PKHD1L1 PLCB1 PLD5 PLEKHG3 PMEPA1 PNLIPRP2 POLA1 POLR2J3 POLR3E POM121 POTEG POTEM POU3F4 POU6F2 PPP1R13B PPP1R16A PPP1R16B PPP1R9B PPP4C PRAMEF11 PRAMEF15 PRAMEF20 PRAMEF5 PRAMEF9 PRB2 PRDM15 PRKAG2 PRKCE PRPF8 PRRX1 PRSS1 PRSS3 PSKH2 PSMB11 PTGIR PTPN18 PTPRB PTPRG PTPRK PUDP PURA RAB6C RAD23B RALYL RANBP17 RANBP3 RAP1B RAPGEFL1 RARS1 RASA4 RASGEF1B RASGRP3 RB1CC1 RBM48 RBPMS RCAN1 RCCD1 RELA RELN RFLNA RFPL4A RFTN1 RGL4 RGMA RGPD3 RGPD4 RGR RGS16 RGS22 RGS3 RGS7 RHOBTB1 RHOBTB2 RIMOC1 RIOK2 RIPK4 RNASE11 RNF11 RNF144B RNF213 RNF34 ROBO2 ROR1 RPL5 RPS20 RRAGC RSPH10B2 RSPRY1 RTF1 RTL5 RTL8C RTN4IP1 RXRA RXYLT1 RYR1 RYR3 SAG SAGE1 SALL1 SAP130 SASH1 SAXO6 SBK1 SCGB1C1 SCN5A SCNN1B SDC1 SDHA SEC23IP SEL1L3 SELENBP1 SEMA4B SETBP1 SETD5 SFSWAP SFXN1 SGK1 SGO2 SGPP1 SGSM1 SGSM2 SH3GL2 SH3GL3 SH3PXD2B SHANK2 SHKBP1 SINHCAF SIPA1 SIRAL2 SKOR2 SLC12A3 SLC12A5 SLC18A2 SLC25A26 SLC26A8 SLC2A3 SLC2A9 SLC30A2 SLC35E2B SLC44A5 SLC45A2 SLC45A3 SLC4A1 SLC4A10 SLC4A3 SLC5A1 SLC60A2 SLC6A11 SLC7A2 SLITRK3 SLTM SMPD4 SMURF2 SNAI2 SNRNP200 SNTG2 SNX18 SON SORCS1 SORCS2 SP140 SPAG17 SPATA31A3 SPATA31A7 SPDYE1 SPDYE4 SPEN SPOCK2 SPRR2B SPRR2D SPTA1 SPTB SRGAP1 SRSF8 SSX7 ST18 STAB2 STARD9 STEAP2 STRIP1 STX1B SUDS3 SULT1A3 SUMF2 SUPT16H SUPT6H SUSD2 SYNE1 SYNJ2 SYNPO2 SYT15 SYT2 TACC2 TAF5L TARM1 TBC1D16 TBC1D3C TBC1D4 TBC1D9B TBCK TBKBP1 TBX15 TBX20 TBX5 TBXAS1 TCEAL3 TCF4 TCHP TDRD12 TEAD3 TENM2 TENT4A TFAP2D TFEC TGFB2 TGM2 THBS1 THOC5 THSD4 THSD7A TIMD4 TIPRL TLE1 TLK2 TMEM109 TMEM151B TMEM222 TMEM59 TMEM70 TMEM79 TMPRSS3 TMSB4X TNFRSF14 TNPO2 TNRC6B TOGARAM2 TONSL TOP2A TOP3B TP53TG3C TP63 TPSAB1 TPSB2 TPSD1 TPTE TRAPPC9 TRIB2 TRIM11 TRIM71 TRIML1 TRIP4 TRMT1L TSC1 TSC2 TSEN54 TSHZ2 TSNARE1 TSPAN32 TSPAN7 TTC7A TTYH3 TUB TUBE1 TUBGCP5 TYR TYW1B UACA UBB UBE3C UGGT1 UHMK1 UNC13A UPB1 UPK3B URB2 UROS USP16 USP3 USP53 VAX2 VCX3B VEGFA VGLL3 VMA22 VPS13D VPS25 VPS35L VSIG2 VSTM2B VWCE WBP11 WDFY3 WDR43 WFDC1 WIZ WNT5B WWC3 ZBBX ZBED4 ZDHHC19 ZEB1 ZEB2 ZFYVE9 ZNF121 ZNF134 ZNF141 ZNF18 ZNF208 ZNF226 ZNF264 ZNF281 ZNF473 ZNF492 ZNF561 ZNF576 ZNF600 ZNF677 ZNF691 ZNF705G ZNF778 ZNF79 ZNG1A ZNHIT6 ZNRF3 ZSCAN1 ZYX

Column: srep38133-s2.xlsx-C-_G-geneList
Caption: Supplementary Dataset 1
Genes (221): AARS1 ADAMTSL4 ADGRG4 AGAP5 ANKRD11 ANKRD27 ANKRD44 ANO3 ARHGAP21 ARHGEF7 ARID5B ARL1 ARSI ATP10A ATP2C2 BCL2 BICRA BMP7 C1orf87 C2CD2 CA11 CASZ1 CBS CD79B CEP112 CHST15 CIB4 CIBAR1 CLCN7 CLEC18B CNOT6L CNTLN COIL COL12A1 COL4A3 CSF3R CTC1 CTNNA2 CUL4B DENND2D DLGAP1 DRICH1 DTD1 EIF2B5 EIF3C EIF4E1B EPHA6 EPM2A ETFA EVA1C EXOC2 FAM163A FAM47A FGFBP1 FMO1 GALNS GAREM1 GATD1 GFPT2 GOLGA6L9 GTF2IRD1 H2AC17 H2AC20 H2BC12 HEATR9 HGD HHIP HK2 IDH3G IFIH1 IGLL5 IL17RA IL18 INPPL1 INTS4 IPO5 IQGAP3 IQSEC3 ITPRID2 KCNA5 KCNAB1 KDM3B KLHL14 KRT6A LAPTM5 LARP1 LCMT2 LCTL LEAP2 LRP1B MAGT1 MCOLN1 MED11 MICAL2 MKNK2 MPRIP MRPL38 MST1 MYH3 MYO1E NAP1L4 NAV3 NBPF10 NBPF15 NBPF4 NCAPG2 NELL2 NMU NR1I2 NUP210L NUTM2A NUTM2D OCRL OR1C1 OTOP3 P4HTM PARP4 PAX5 PCDH10 PCDH11Y PCLO PCSK5 PDS5A PHF21A PICALM PITPNM1 PLA2G4E PLCD1 PLXNA2 PLXNB2 POLG2 PPAT PPP2R2B PRAMEF9 PRDM15 PRDM16 PRSS1 PRSS3 PTPN18 PTPN7 PTPRF PWP1 PWP2 RANBP1 RASA2 RASA4 RAVER1 RBM34 RFWD3 RGPD5 RGS6 RNF114 ROBO1 ROBO2 RPH3AL RPS6KA6 SCN1A SIAH1 SIGLEC10 SIK2 SLC13A1 SLC24A1 SLC27A6 SLC34A2 SLC38A10 SLC4A4 SLC66A2 SLC6A12 SLC9B1 SMG1 SNRNP200 SNRNP40 SNX1 SOCS1 SP9 SPAG9 SPDYE3 SPTB SRGAP3 ST3GAL1 STK32A STK39 STRIP1 SUCLG2 SUDS3 SUSD1 SYCP2L TECPR2 TLE4 TMEFF2 TMEM174 TMEM63B TMF1 TMUB2 TNFRSF14 TRPM8 TRPV1 TTLL9 TTYH1 UBR1 UNKL UQCC4 USH2A USP17L2 USP19 USP33 UTRN VCX VEPH1 WDR72 ZBTB4 ZC4H2 ZCCHC17 ZCWPW2 ZFP36L1 ZFYVE9 ZNF12 ZNF208 ZNF493 ZNF618 ZNF679

Column: srep38133-s2.xlsx-C-_G-Gene_Symbol
Caption: Supplementary Dataset 1
Genes (252): AARS1 ADAMTSL4 ADGRG4 AGAP5 ALG9 ANKRD11 ANKRD27 ANKRD36C ANKRD44 ANO3 ARHGAP21 ARHGEF7 ARID1B ARID5B ARL1 ARSI ATP10A ATP2C2 BCL2 BICRA BMP7 C1orf87 C2CD2 CA11 CASZ1 CBS CD79B CECR2 CEP112 CHST15 CIB4 CIBAR1 CLCN7 CLEC18B CNOT6L CNTLN COIL COL12A1 COL4A3 CSF3R CTC1 CTNNA2 CUL4B DENND2D DLGAP1 DNAH14 DRICH1 DTD1 DYNLT3 EIF2B5 EIF3C EIF4E1B EPHA6 EPM2A ETFA EVA1C EXOC2 FAM163A FAM47A FAM86B1 FGFBP1 FMO1 GALNS GAREM1 GATD1 GFPT2 GOLGA6L9 GOLGA8H GTF2IRD1 H2AC17 H2AC20 H2BC12 H2BC21 HEATR9 HGD HHIP HK2 HMGB1 HYAL2 IDH3G IFIH1 IGLL5 IL17RA IL18 INPPL1 INTS4 IPO5 IQGAP3 IQSEC3 ITPRID2 KCNA5 KCNAB1 KCP KDM3B KIF5C KLHL14 KMT2C KRT6A LAPTM5 LARP1 LCMT2 LCTL LEAP2 LRP1B MAGT1 MCOLN1 MED11 MICAL2 MKNK2 MPRIP MRPL38 MST1 MYH3 MYO1E NAP1L4 NAV3 NBPF1 NBPF10 NBPF15 NBPF4 NCAPG2 NELL2 NET1 NMU NR1I2 NUP210L NUTM2A NUTM2D OCRL OR1C1 OTOP3 P4HTM PARP4 PAX5 PCDH10 PCDH11Y PCLO PCSK5 PDS5A PHF21A PICALM PIP5K1B PITPNM1 PKD1L3 PLA2G4E PLCD1 PLS1 PLXNA2 PLXNB2 POLG2 POLR1A PPAT PPP2R2B PRAMEF9 PRDM15 PRDM16 PRSS1 PRSS3 PTPN18 PTPN7 PTPRF PWP1 PWP2 PXDNL RANBP1 RASA2 RASA4 RAVER1 RBM34 RFWD3 RGPD5 RGS6 RNF112 RNF114 RNF121 ROBO1 ROBO2 RPH3AL RPS6KA6 SCN1A SF3A3 SIAH1 SIGLEC10 SIK2 SLC13A1 SLC24A1 SLC27A6 SLC34A2 SLC38A10 SLC38A2 SLC4A4 SLC66A2 SLC6A12 SLC9B1 SMG1 SNRNP200 SNRNP40 SNX1 SOCS1 SOX6 SP9 SPAG9 SPDYE3 SPTB SRGAP3 ST3GAL1 STK32A STK39 STRIP1 SUCLG2 SUDS3 SUSD1 SYCP2L TECPR2 TENM2 TLE4 TMEFF2 TMEM174 TMEM63B TMF1 TMUB2 TNFRSF14 TRPM8 TRPV1 TTLL9 TTYH1 UBR1 UNKL UQCC4 USH2A USP17L2 USP19 USP33 UTRN VCX VEPH1 WDR45 WDR64 WDR72 ZBTB4 ZC4H2 ZCCHC17 ZCWPW2 ZFP36L1 ZFYVE9 ZNF12 ZNF208 ZNF493 ZNF595 ZNF618 ZNF679 ZNF99

Column: srep38133-s2.xlsx-G-_C-geneList
Caption: Supplementary Dataset 1
Genes (239): ABCA2 ABR ACACA ACO2 ACTRT1 ADAM28 AFAP1L2 AGTPBP1 AHI1 ANKRD30A ANXA8L1 AP2A1 ARFGEF3 ARHGEF10 ARID1B ASAP1 ATP8B2 BEND7 BLTP1 BMP7 BRAF CACNA1C CACNA2D3 CAD CAPN1 CASP8 CCDC159 CCDC50 CDYL CELA3A CELSR2 CEP170B CEP250 CIDEC CLCNKA CLDN16 CNR2 CNTNAP3 CNTNAP3B COL3A1 COL4A1 COL4A2 COL5A1 COMMD6 CRISPLD1 CROCC CRYGS CTSV CYP2A6 CYP2E1 CYP2J2 CYP4A11 DAZ1 DBN1 DCK DENND1A DMRTC2 DMTN DNAH9 DPEP1 ECM1 EIF3G EIF3K EIF4E1B EMC4 EML1 ERLIN2 ESR1 ESRRA ETS1 EXOC2 FANCA FBXW10 FHOD3 FOXD4L6 FOXK1 FOXP2 FRMD3 FSIP2 GADL1 GAREM1 GRIA2 H2AC6 H3C13 H3C3 HELLS HRNR HSCB HTR3C IFI35 IFT25 IGF2R IGFN1 IGLL5 IL33R IMMP2L INCENP ING2 ITGB4 IVD KBTBD7 KIF5A KLC3 KLHDC2 LCN6 LENG1 LILRA6 LIMCH1 LRP1 LRP1B LRP2 LRR1 LTF MACF1 MADCAM1 MAMDC2 MAP6 MED16 MFF MFSD12 MGAT2 MST1 MYCBPAP MYO9B NAA16 NBEAL2 NBPF10 NBPF11 NCF1 NDOR1 NDUFB11 NEDD4L NFATC1 NLRP3 NOM1 NOTUM NPHP1 P2RX2 P2RX3 P2RY8 PA2G4 PGA4 PGLYRP3 PGPEP1 PIGR PIKFYVE PIM1 PITPNB PKD1L1 PMS2 POLR2J3 PPIG PPIL2 PPM1B PPP1R12B PREX1 PRMT7 PRR21 PRSS1 PRSS3 PRSS36 PSIP1 PTER PTPA PTPN20 PTPRH QTRT2 RAB31 RAB3GAP1 RAD51B RAE1 RANGAP1 RDH12 RGPD6 RGS6 RNF123 RNF213 ROBO1 RYR3 SCAF1 SCIN SCNN1B SEMA4D SF1 SGK1 SHQ1 SLC18A1 SLC35E2B SLC37A1 SLC45A4 SLC4A1 SLC6A1 SLIT2 SLX4IP SMG8 SNX8 SOCS7 SORCS2 SP100 SPATA31A5 SPINK5 SPTLC1 SRRM2 SSBP3 STOML2 SYCE1L SYMPK TAS2R46 TASOR2 TCL1A TCOF1 TLE4 TLN2 TMEM132B TMLHE TNFRSF14 TPSAB1 TSHZ2 TTC14 TTPAL TUBA3C URB2 USH2A UTRN VPS13D VPS26A VWDE WDR37 WDR81 WFDC3 ZFYVE1 ZFYVE21 ZNF189 ZNF236 ZNF385D ZNF672 ZNF677 ZNF98 ZNG1E

Column: srep38133-s2.xlsx-G-_C-Gene_Symbol
Caption: Supplementary Dataset 1
Genes (282): AADACL4 ABCA2 ABR ACACA ACO2 ACTRT1 ADAM28 AFAP1L2 AGTPBP1 AHI1 ANKRD30A ANKRD36C ANKRD40 ANXA8L1 AP2A1 ARFGEF3 ARHGEF10 ARID1B ASAP1 ATP8B2 BBS7 BCL2 BCL6 BEND7 BLTP1 BMP7 BRAF CACNA1C CACNA2D3 CAD CAP1 CAPN1 CASP8 CCDC159 CCDC50 CDYL CELA3A CELSR2 CEP170B CEP250 CIDEC CLCNKA CLDN16 CNNM4 CNR2 CNTNAP3 CNTNAP3B COL3A1 COL4A1 COL4A2 COL5A1 COMMD6 CRIP1 CRISPLD1 CROCC CRYGS CTSV CYP2A6 CYP2E1 CYP2J2 CYP4A11 DAZ1 DBN1 DCK DENND1A DMRTC2 DMTN DNAH9 DPEP1 ECM1 EIF3G EIF3K EIF4E1B EMC4 EML1 EPPK1 ERLIN2 ESR1 ESRRA ETS1 EXOC2 FAM78A FANCA FBXW10 FHOD3 FOXD4L5 FOXD4L6 FOXK1 FOXP2 FRMD3 FSIP2 GADL1 GAPDH GAREM1 GRIA2 H2AC12 H2AC6 H3C13 H3C3 HELLS HRNR HSCB HTR3C HYCC2 IFI35 IFT25 IGF2R IGFN1 IGLL5 IL33R IMMP2L INCENP ING2 ITGB4 IVD KBTBD7 KCNIP2 KIF5A KLC3 KLHDC2 KLRK1 LCN6 LENG1 LILRA6 LIMCH1 LRP1 LRP1B LRP2 LRR1 LTF MACF1 MADCAM1 MAMDC2 MAP6 MED16 METTL5 MFF MFSD12 MGAT2 MST1 MYCBPAP MYO9B NAA16 NBEAL2 NBPF1 NBPF10 NBPF11 NBPF12 NCF1 NCOR2 NDOR1 NDUFB11 NEDD4L NFATC1 NLRP3 NOM1 NOTUM NPHP1 P2RX2 P2RX3 P2RY8 PA2G4 PCDHB9 PGA4 PGLYRP3 PGPEP1 PHAF1 PIGR PIKFYVE PIM1 PITPNB PKD1L1 PMS2 POLR2J3 POM121 PPIG PPIL2 PPM1B PPP1R12B PRAMEF5 PREX1 PRKD3 PRMT7 PRR21 PRSS1 PRSS3 PRSS36 PSIP1 PTER PTPA PTPN20 PTPRH QTRT2 RAB31 RAB3GAP1 RAD51B RAE1 RANGAP1 RBM39 RDH12 RELN RGPD6 RGS6 RNF123 RNF213 ROBO1 RYR3 SCAF1 SCIN SCNN1B SEMA4D SF1 SGK1 SHQ1 SIGLEC10 SIK3 SLC18A1 SLC35E2B SLC37A1 SLC45A4 SLC4A1 SLC6A1 SLC7A6 SLIT2 SLX4IP SMG8 SNX29 SNX8 SOCS7 SORCS2 SP100 SPATA31A5 SPATA4 SPINK5 SPTLC1 SREK1IP1 SRRM2 SSBP3 STOML2 SYCE1L SYMPK TAS2R46 TASOR2 TCL1A TCOF1 TLE4 TLN2 TMEM132B TMLHE TNFRSF14 TPM3 TPSAB1 TSHZ2 TTC14 TTC38 TTPAL TUBA3C URB2 USH2A UTRN VAPB VMP1 VPS13D VPS26A VWDE WDR37 WDR81 WFDC3 XCL1 ZFYVE1 ZFYVE21 ZNF189 ZNF236 ZNF385D ZNF483 ZNF672 ZNF677 ZNF711 ZNF726 ZNF98 ZNG1E ZSCAN26
